Paper: PMC7397611
Gene lists read by software from the paper's tables and supplementary files (Rummagene). Names were converted to human gene symbols, whatever the organism studied; row order is not kept.

Column: 12935_2020_1458_MOESM3_ESM.xlsx-Noydataset20190226-Unnamed_0
Caption: ALDH1A2 (Fig. 7a). Moreover, subpopulation of CD133 + cells was reduced after napabucasin addition (6**5**)  Additional file 3: Table S2 Overview of top differentially methylated and expressed genes
Genes (706): SYNE3, GJB5, ITGA3, ANOS1, GIPC3, NOS1, CDYL2, LIPC, CYP2E1, COL23A1, PRDM1, ADCYAP1R1, ZMYM3, KCNE3, PTCHD1, TGFBI, KRTAP24-1, PNMA2, CTXND1, ADAMTS10, SLC47A2, IHH, LRP2, GOLT1A, ASB12, FAM167A, SLC13A5, IRX4, ATP1A2, IGFBP5, OR2C3, CXCL1, DACH2, KRTAP19-1, F10, MCF2, ATP10A, SORCS2, VPS35L, RTL9, AFF2, CHST5, SPRR2E, SPRN, ADHFE1, TCF4, POTEH, FAM133A, NTN4, DKKL1, ZNF132, ADA2, SLC24A3, ZNF502, SYT3, SFMBT2, KLKB1, DRC5, GNAT1, PRAMEF20, MS4A5, SLC13A3, MCC, SIGLEC15, POU4F3, DES, KIF26A, BLID, PIK3R5, ADRA2A, SPP1, FABP3, MRGPRF, CCND2, GPR20, SPINK6, SPATA31H1, CLEC18B, TNFSF15, ALDH3A1, LEMD1, WNT2B, CDC20B, POMC, FRMD4B, ANKK1, FOXF2, SLC1A6, AREG, DNAH11, TRHDE, ATP8A2, PSMB8, BCL6B, LIX1, CSTA, VGLL1, LCE2C, GSPT2, CXCL8, PCDH9, NLGN3, FHL2, DUSP4, CTNNA2, SLC1A3, C4B, TYW2, P2RY6, OR2W3, ITGB2, S100A1, ROS1, ZFP2, RIPPLY2, COL5A1, IGSF1, PALM3, PRPH, COL17A1, CATSPER1, TENM4, NPNT, RIN1, PLXDC2, AR, EHF, KLF8, TLL1, AHNAK2, SP110, CFAP100, SPRR2G, ALKAL2, BCL2L15, EYA1, ZNF474, KCNH7, TNFRSF14, TUNAR, CYP2C9, DACT2, GLP2R, PELI2, ZEB1, TMPRSS2, CHGA, AGR3, KCNIP4, KCNH4, EPHB6, KLHL33, SETBP1, CHST2, LHFPL4, NRXN1, GNG4, HOXB3, SCUBE1, LCE1B, RAB27B, CADM1, TGFB2, ST6GALNAC2, CACNA1A, SLC37A2, TSHZ2, CALCRL, PTN, LAYN, CACNA1H, MAFB, CYP27A1, TRNT1, UNC5C, GARIN4, AMIGO2, LDB2, FAM9B, KCNH3, VWA3B, ZNF354C, ROR2, OR2M4, FOLH1, COL28A1, EDN1, F3, ELN, PCDH11X, MSX2, SDK1, CABCOCO1, CYP4F11, CLDN16, PTGIS, MEOX2, DUOX2, FEZ1, PCDH8, PDPN, OR2G6, TMEM59L, SLC6A11, HTR7, NME9, ABCA6, STMN2, DPP4, CLEC11A, PSMB9, KIAA0319, CMTM1, SYNPO, AKR1B10, GPX3, OR2M3, OR2L13, MAL, GLI2, NTS, EID3, SLC22A16, PDLIM2, TRPV6, RNF32, GPR39, SEMA6D, CAND2, IL18, NGF, FMOD, IGFBP1, PABPC5, BCL11A, PCDH11Y, VCAN, TTYH2, STMND1, PHYHIP, HOXB6, OR2T4, ZNF599, PLAAT4, CCN5, ESRRG, SORCS1, ARRB1, FTH1, TPPP, ZFP28, SEMA5A, PRAMEF2, RARRES2, SLC2A3, LRCH2, SCN2A, KLHL4, APOL4, VIPR2, OR9Q2, CYP1A1, TRPA1, SPAG6, HLA-DMB, COL8A1, CPLX2, ADAMTS15, GPR132, NKD2, OAS3, COMP, MAGEC2, PLXNC1, SLFN5, HLA-DOA, HOXB5, NALCN, VTCN1, HOXB4, TLX2, DAOA, ZNF547, FOSL1, PADI1, OR14A2, MEIS2, MAB21L4, UNC13A, NHERF4, TFAP2A, KCNN3, SLC1A2, NEFH, SGSM1, A2M, CSGALNACT1, IL32, NFE2, DUSP6, EYA2, SERPINF1, MUSK, SLFN12, HRH1, SPANXN5, PTPRR, OOSP2, BMP7, CRYAB, CPA4, ALDH1A1, PCDH15, CRLF1, ZFP30, C19orf81, VWA5B1, SLITRK6, FGF13, SDR16C5, LPA, OR1C1, ADGRA1, SLC28A2, ZNF528, PTPRO, MMP10, HSPA12B, PAMR1, ATP2B3, REM1, ZNF846, NKX2-1, KCNIP1, LRRN4, TFPI, SPRR1A, RASGRF1, NUDT10, TENM2, MAGEA12, EFHD1, ANO2, ATP2B2, KIF19, VGF, GBP3, CABP7, SHH, GDF6, TEX36, STK32B, PADI3, MAGEA11, KRTAP13-1, SCO2, OR9Q1, SULF1, RASSF9, CD74, SLC22A31, ST6GAL2, OCA2, DGKI, CCDC3, CEMIP, CHRM3, GAS7, NEURL3, DNAH2, SLC6A20, USH2A, KHDC1, NT5DC4, LCE1C, CHFR, ZNF91, ITM2A, CFHR1, FRMD5, PI3, CILP, SLC38A4, DNAH9, PLXNA4, PDE1C, PDE10A, SLC2A10, PNPLA4, DOK5, NRN1, PIERCE2, OR2G3, HEY2, ATP1A4, VXN, KSR2, F2R, NR2F1, GABRG3, TNFSF13, VSTM4, GASK1B, HSPB8, F2RL2, IGSF11, KRT83, C1QL4, AXL, PPEF1, TM4SF18, MACROD2, PEX5L, KRABD1, HK3, KRT6A, CDKL4, ADRA2C, NUDT11, OR11L1, TSHZ3, B3GAT1, ADAMTS2, CACNA1C, NPR3, ACTRT3, SPRR3, IGFN1, ZNF730, NAP1L3, KRT13, RGPD4, DHRS3, CLPSL2, TPPP3, NOS3, HKDC1, TNC, DUSP5, TAGAP, NOL4, ATF7IP2, LRRC66, ARHGAP36, SMTNL2, ABCA12, GLB1L3, DOC2B, EFNB2, ADM, CPNE4, GDPD4, ITGA1, KNDC1, TPK1, LRRC4C, SLCO3A1, ACKR2, TMEM272, CYP4F3, MAPK10, WDR72, DOK7, S100A4, PRSS3, CFTR, RORC, TIMP4, SHISAL1, ASTN1, TBX4, TMEM273, GRIN3B, TSPAN12, ELF5, SP9, ARMH1, LRRC4B, OR2G2, ERVH48-1, COPZ2, PLEKHA4, ZNF649, NCKAP5, PNMA8C, SLC2A12, XAGE5, HCRTR1, CALB1, LEF1, PTGS1, TIMP3, GRM8, CLNK, S100A3, TBR1, SLC8A1, TMEM200A, S100A14, GOLGA8S, S100A16, GPR78, ZDHHC4, ARID5B, SPRR2B, IL18R1, OR56A1, PTX3, ZNF793, TMEM130, DIO2, MALL, UNC93A, FGFR2, EDA2R, MORN5, BMP3, GFRA1, CYTL1, UNC13D, SPRR4, NMUR1, FAM181B, TMED6, ELFN1, SLC7A10, KRTAP19-6, COL3A1, CXCL14, IGFBP3, FRG2, P2RX2, NEDD9, GUCY1A2, LRRC10B, CLEC2L, NRXN2, CSAG1, KLK1, SHANK1, NLRP3, CKMT1A, BCHE, ADGRL3, ALDH1A3, KCND3, SPINK1, ANGPTL2, NRG3, HECW1, SFTPD, CA12, TGFBR3, PPP1R1A, CRISP3, LIF, COL2A1, IGF2BP1, GRAMD1B, FAT3, ADGRF1, ZDHHC15, KRT5, KCNJ10, NEXMIF, SLC24A4, NRCAM, HTR1E, ADAMTS8, GJA1, IDO1, FAM43B, TMEM220, SOX21, CDH6, CYP1A2, DAPP1, TMEM229B, LRRTM4, OR14K1, POU5F1B, TAL1, OR6F1, ERP27, SP8, TMEM40, C2orf81, TMEM217, GJB6, GSDMD, HOXB8, CADPS2, RNLS, GABRB3, ZNF662, TMEM178A, HNRNPCL1, KRTAP20-3, KRTAP20-2, CLMP, SDR42E2, MS4A4A, CCR10, C22orf23, KCNA1, SACK1E, PTGES, OR10H1, LYPD1, IL1R1, CHD9NB, CASQ1, THSD7B, NT5C1A, RELN, RUNX1, EGFLAM, HOXB9, SPINK2, SGIP1, BHLHE40, RASGEF1A, ZBTB7C, PXDN, HNRNPCL4, ABCA13, C10orf143, TEKT1, FRMD4A, CYP2C18, FBXL7, RASGRP2, DNAJC15, ETS1, MBIP, FLRT3, ABHD1, SFN, PLIN2, ZG16B, IL15RA, TNFRSF18, EN1, XG, RHOBTB3, SYT16, IGFL1, KRTAP22-2, NPB, G0S2, TEKT4, DKK1, LPL, CCDC92B, OR2L3, OR2M5, CHL1, SOX3, IER3, SLFN11, LZTS1, LPAR1, NRXN3, C8B, GPAT3, CTNNA3, ZNF462, SCG3, CALY, ELOVL3, EMB, BMF, TRPV2, ENC1, OR2L2, ANKRD66, BDNF, POPDC2, OR10D3, CFAP276, GSC, SAXO2, BHLHE41, NAV2, SLC17A9, NTN1, SALL1, C11orf87, SLC4A5, CLDN1, CNTNAP5, SLC18A3, OR2AK2, NLRC5, LAMP5, GLI3, SPATA9, AUTS2, CUZD1, KLHL3, ETV4, MROH7, TMPRSS13, VWA3A, CASP4, PRAMEF4

Column: 12935_2020_1458_MOESM3_ESM.xlsx-Noydataset20190226-Unnamed_2
Caption: ALDH1A2 (Fig. 7a). Moreover, subpopulation of CD133 + cells was reduced after napabucasin addition (6**5**)  Additional file 3: Table S2 Overview of top differentially methylated and expressed genes
Genes (716): SMTNL2, PRAMEF4, TGFBI, LPAR1, FAM181B, ELN, BLID, PRAMEF2, VWA3B, SEMA6D, C4B, ATP2B2, RASSF9, ATP1A2, HOXB3, STMN2, SPATA31H1, SORCS1, C10orf143, GPAT3, TRNT1, CYP1A1, HOXB9, ZNF528, CYP2E1, CLNK, SLC24A3, MCC, CATSPER1, SLC1A3, NRXN2, AXL, CFHR1, OR2T4, GARIN4, ANOS1, NAP1L3, NUDT10, ALDH1A3, DAPP1, CMTM1, PAMR1, GDF6, FTH1, GABRB3, ZFP2, MORN5, TRHDE, EMB, RNLS, OR14K1, DGKI, PSMB8, ZFP30, DAOA, SLC1A2, SPRR3, NAV2, LRCH2, DIO2, KIF26A, OR9Q2, TRPV6, PABPC5, VPS35L, SLFN5, SALL1, MAFB, SLC6A20, NTN1, KLK1, MROH7, TMEM220, CTXND1, OR2W3, CXCL8, GNAT1, CHFR, BHLHE40, SFMBT2, G0S2, CALY, SLC13A5, FAM43B, KCNE3, PNMA8C, HTR7, SLC1A6, CCND2, PTX3, FHL2, ADAMTS15, SYNPO, ADHFE1, ROS1, ITGA3, SLC8A1, P2RY6, NKD2, BHLHE41, VIPR2, DUOX2, CADM1, SLCO3A1, TMEM229B, TEX36, CSGALNACT1, GPR132, GJA1, AR, PRAMEF20, TBR1, KCNH7, LHFPL4, F2RL2, FMOD, SERPINF1, SPRR2G, EPHB6, NEFH, KRTAP7-1, TGFB2, SLC22A31, SCO2, C19orf81, IL15RA, IGF2BP1, CHGA, DUSP4, CCDC3, LRRC4B, CEMIP, NTS, DUSP6, DNAH9, SLC38A4, TNFRSF18, LIF, C1QL4, ACTRT3, CXCL1, KRTAP19-1, EN1, CYP27A1, SGSM1, GLI2, NTN4, COL28A1, LAMP5, DRC5, SULF1, ZBTB7C, TSPAN12, KLKB1, FOLH1, GLB1L3, TIMP3, FRMD4B, FGFR2, UNC13A, CLDN1, ST6GAL2, TIMP4, PLAAT4, SLC22A16, SP8, COL2A1, HECW1, UNC13D, OR6F1, SPAG6, ZG16B, ADA2, PCDH8, OR2AK2, CYP4F3, DOK7, PLEKHA4, OR10D3, TMEM217, PPP1R1A, DHRS3, SLC6A11, NEDD9, IGSF1, SPATA9, VGF, ELF5, GPX3, KRT13, POU4F3, SAXO2, COPZ2, GIPC3, CABCOCO1, BDNF, LPA, ITGA1, SHISAL1, PTCHD1, GOLGA8M, PRAMEF11, HSPA12B, ARMH1, KCND3, ZNF649, CRLF1, ATP1A4, CSAG1, S100A3, UNC5C, OR2L3, ZNF502, ARID5B, ZDHHC15, TEKT1, LZTS1, FRG2, TNFSF15, GPR39, PRSS3, LEF1, OR2M5, CLPSL2, HCRTR1, CLEC11A, NOL4, TFAP2A, VSTM4, FOSL1, TMPRSS2, BCL2L15, GRM8, CRYAB, IER3, LRRN4, TFPI, TAL1, COL5A1, IHH, GASK1B, CDKL4, EGFLAM, MACROD2, SORCS2, EYA2, PLXNA4, KRTAP22-2, MAL, PEX5L, LRRC10B, HNRNPCL1, ITM2A, AFF2, ANKK1, CTNNA3, GSPT2, MCF2, ADAMTS8, ANGPTL2, SYT16, B3GAT1, BCL6B, CHST5, IGFN1, NKX2-1, ADCYAP1R1, IL1R1, VXN, AHNAK2, IDO1, RGPD4, SPANXN5, LIPC, ZNF547, IGSF11, CHST2, CPNE4, FLRT3, S100A16, PTPRR, ZNF662, DACH1, ERP27, C2orf81, SCG3, CRISP3, FAM9B, FAM167A, PLXNC1, CYP4F11, OR2M4, VCAN, ATP2B3, SLC37A2, RIPPLY2, NR2F1, OR14A2, TSHZ2, ALDH3A1, P2RX2, ASTN1, TLL1, GDPD4, ETV4, KRTAP20-3, GLI3, NEXMIF, C11orf87, TMEM200A, KLF8, KRT6A, OR2G2, THSD7B, GSC, TNFRSF14, APOL4, CUZD1, ABCA12, CACNA1H, PTPRO, PDPN, LRRC4C, ZEB1, ELOVL3, ATP10A, ZFP28, DACH2, REM1, DOK5, IGFBP3, ZNF474, OR2M3, SFTPD, NOS1, DPP4, CHRM3, HKDC1, DNAH2, OR2L8, KIF19, SIGLEC15, SLC47A2, CNTNAP5, LRP2, OR2L13, ZNF91, SLC13A3, NRG3, DNAH11, IGFL1, RASGRP2, S100A1, SLC2A12, CALB1, KCNIP1, ZNF132, ADGRL3, CPA4, KRT83, KRTAP24-1, ADGRF1, ZNF793, TBX4, KCNH4, MAPK10, COL3A1, CASP4, EDN1, ADAMTS2, ARHGAP36, PNPLA4, GAS7, SPRR4, CHL1, POMC, CFAP276, TMEM273, POPDC2, KRTAP13-1, NFE2, SPATA13, ACKR2, SLFN11, POU5F1B, SCUBE1, PELI2, LCE2C, SLC28A2, CYTL1, GRAMD1B, SOX21, TPPP3, NOS3, OR9Q1, C8B, DKKL1, PTGES, XAGE5, NUDT11, PNMA2, TRPV2, CCR10, KSR2, SACK1E, NEURL3, GSDMD, PTGS1, SOX3, S100A14, LPL, S100A4, SPRR2E, PLIN2, TMEM40, IGF2, MEIS2, KIAA0319, KLHL3, RIN1, PDE1C, PDLIM2, SEMA5A, MAB21L4, KRTAP19-6, HNRNPCL4, TUNAR, PADI3, DKK1, CACNA1A, HOXB5, KRABD1, TEKT4, CLEC2L, PRPH, GOLT1A, CFTR, ADM, GPR78, CTNNA2, OR2L2, MUSK, LAYN, SGIP1, EFHD1, NRCAM, SETBP1, ALKAL2, LRRC66, BMF, TLX2, RORC, ZNF462, PLXDC2, ATP8A2, HK3, EFNB2, ZDHHC4, HOXB6, MRGPRF, KRT5, DACT2, RASGRF1, DUSP5, FRMD5, CLEC18B, NRN1, ROR2, VGLL1, PSMB9, BMP3, TMEM130, TPPP, COL23A1, LDB2, CCN5, SHANK1, EYA1, TCF4, RASGEF1A, MSX2, KHDC1, PRDM1, PI3, TMPRSS13, ZNF599, FABP3, HEY2, TNC, TXNIP, GABRG3, ADRA2C, TMEM59L, CSTA, KCNA1, SPINK6, PIK3R5, FGF13, CKMT1A, COL17A1, PCDH11X, KCNJ10, RELN, ANKRD66, NT5C1A, BCHE, UNC93A, VWA3A, CDYL2, NMUR1, SHH, KCNH3, TENM4, FBXL7, TRPA1, KLHL4, HOXB8, GPR20, MS4A4A, ELFN1, RUNX1, MAGEA12, TMEM272, NGF, PCDH15, FOXF2, BCL11A, PDE11A, ABCA13, TM4SF18, ABHD1, F2R, SLC18A3, ABCA6, TMEM178A, CAND2, ESRRG, PALM3, EHF, MMP10, LCE1C, OR1C1, IL18R1, CYP2C9, CFAP100, PXDN, SDR42E2, PCDH11Y, NRXN3, SLFN12, SPINK1, AUTS2, ITGB2, IL18, SPRR1A, CLMP, MS4A5, SDR16C5, PIERCE2, SLC4A5, AGR3, XG, GRIN3B, AMIGO2, KCNIP4, SP110, MBIP, FAT3, COL8A1, NHERF4, ENC1, GOLGA8S, RHOBTB3, DES, NPB, RNF32, RTL9, PTN, VTCN1, GLP2R, AKR1B10, ADAMTS10, GNG4, CDC20B, OR2G6, MAGEC2, HLA-DMB, CYP1A2, STMND1, RASL10B, RARRES2, NPR3, HLA-DOA, LIX1, ZNF354C, SPP1, STK32B, F3, ADRA2A, SLC24A4, USH2A, SFN, NLRP3, ZNF846, CABP7, CLDN16, IGFBP5, OOSP2, TPK1, CASQ1, MALL, CXCL14, ARRB1, CALCRL, KRTAP20-2, HOXB4, CADPS2, NPNT, CA12, DNAJC15, SCN2A, VWA5B1, TMED6, IL32, NALCN, EDA2R, TYW2, PDE10A, SLC7A10, NLRC5, OAS3, KLHL33, SLITRK6, FEZ1, TAGAP, EID3, ETS1, SLC17A9, CILP, GJB5, F10, TTYH2, LRRTM4, SPRN, MAGEA11, LEMD1, ATF7IP2, GFRA1, HTR1E, CDH6, ST6GALNAC2, NRXN1, OR10H1, OR56A1, SPRR2B, KNDC1, KCNN3, LCE1B, NT5DC4, WDR72, IGFBP1, TSHZ3, ZNF730, CACNA1C, POTEH, WNT2B, TENM2, CD74, SYNE3, PHYHIP, A2M, SDK1, DOC2B, H4C9, GUCY1A2, GBP3, NME9, CPLX2, FRMD4A, ANO2, NCKAP5, PCDH9, RAB27B, ZMYM3, SLC2A3, PPEF1, SPINK2, HRH1, GJB6, TNFSF13, NLGN3, SLC2A10, OR11L1, SYT3, COMP, ERVH48-1, PTGIS, IRX4, LYPD1, TGFBR3, ASB12, MEOX2, C22orf23, OR2C3, SP9, AREG, HSPB8, ALDH1A1, FAM133A, CYP2C18, ADGRA1, OR2G3, RFLNA, OCA2, PADI1, BMP7

Column: 12935_2020_1458_MOESM2_ESM.docx-0-Gene
Caption: derived from the methylation intensity data (marked in Fig. 2) showed losses on chr7p (3–**4**)  Additional file 2: Table S1 Sequences of primers used for expression analysis
Genes (9): ALDH1A1, HPRT1, ACTB, ABCG2, ALDH1A3, NANOG, POU5F1, ALDH1B1, ALDH1A2
